Gene lists read by software from the paper's tables and supplementary files (Rummagene). Names were converted to human gene symbols, whatever the organism studied; row order is not kept.

Genes (22): CIITA NAIP NLRC3 NLRC4 NLRC5 NLRP1 NLRP10 NLRP11 NLRP12 NLRP13 NLRP14 NLRP2 NLRP3 NLRP4 NLRP5 NLRP6 NLRP7 NLRP8 NLRP9 NLRX1 NOD1 NOD2
Column: DataSheet1.XLSX-Table_S10-Unnamed_2; DataSheet1.XLSX-Table_S10-Unnamed_7; DataSheet1.XLSX-Table_S10-Unnamed_13
Caption: manual curation of literature sources (core dataset, CD, 377 proteins, Data Sheet 1, Tables **S1–S6**)  Click here for additional data file

Genes (102): BCL3 BLK BST1 BTK BTLA CALR CARD8 CASP1 CAV1 CCL2 CCR2 CD2 CD247 CD28 CD4 CD58 CDC42 CDK9 CHUK CSF1 CSF1R CTLA4 EGF ESR1 ESR2 ETS1 FLI1 FLII FOXO1 GGA2 GNAQ HBEGF HLX HSF4 HSPA5 IKBKB IKBKE IKBKG IL15 IL18 IL1A IL1B IL2 IL2RA IL2RB IL6 ILF3 IRF5 IRF8 JAK1 JAK2 JAK3 KIT LMNA LTA MET MGMT MIF MMP1 MMP10 MMP13 MMP14 MMP17 MMP2 MMP25 MMP26 MMP3 MMP7 MMP8 MMP9 MST1R NCF1 NFKB1 NFKB2 NFKBIA NFKBIB NFKBIE NKRF NR4A2 PTPN2 PTPRC REL RELB RXRA SH2B3 SKP1 SLPI SOCS3 SPI1 SRF STAT1 STAT3 STAT6 TANK TAP2 TIMP2 TLR4 TNF TNIP1 TRAF1 TRAF2 TRAF3
Column: DataSheet2.XLSX-Table_S15-Unnamed_2
Caption: metabolic process (Functional Annotation Clustering Classification stringency: high, see Supplementary Data Sheet 2, Table **S18**)  Click here for additional data file

Genes (2053): ABCD2 ABCD3 ABCE1 ABCF1 ABCG2 ABI1 ABL1 ABL2 ACAA1 ACACA ACACB ACE ACE2 ACHE ACKR3 ACLY ACTA1 ACTB ACTC1 ACTG1 ACTN1 ACTN2 ACTN3 ACTN4 ACVR1 ADA ADAM9 ADAR ADCY1 ADCY2 ADCY3 ADCY5 ADCY6 ADCY7 ADCY8 ADGRB1 ADGRB2 ADGRL1 ADRB1 ADRB2 ADRB3 AFP AGRN AGRP AGTR1 AGTR2 AHCY AHR AHRR AHSA1 AICDA AIFM1 AIRE AKAP5 AKAP8 AKAP9 AKT1 AKT2 AKT3 ALCAM ALDOA ALG2 ALK AMD1 AMH AMHR2 AMPD1 AMPD3 AMPH ANK1 ANXA1 ANXA11 ANXA2 ANXA3 AP1M2 AP2A1 AP2B1 AP2S1 AP3B1 AP3D1 APBB1 APC APC2 APEX1 APEX2 APH1A APLP2 APOA1 APOB APOBEC3H APOE APOL1 AQP3 ARAF ARCN1 ARF1 ARF3 ARF4 ARF6 ARHGAP32 ARHGAP35 ARID2 ARL2 ARL5B ARNT ARNT2 ARPC2 ARPC3 ARPC4 ARPC5 ARRB1 ARRB2 ASAP1 ASAP2 ASF1A ASGR1 ASGR2 ASH2L ASXL2 ATF1 ATF2 ATF3 ATF4 ATF6 ATG12 ATG3 ATG5 ATG7 ATM ATN1 ATP5PO ATR ATRX ATXN2 AURKA AURKB AVPR2 AXL BACE1 BACE2 BACH1 BACH2 BAD BANF1 BANK1 BAP1 BATF BATF3 BAX BAZ1A BBC3 BCAM BCAR1 BCAR3 BCCIP BCL10 BCL2 BCL2L1 BCL2L11 BCL3 BCL6 BCR BDNF BECN1 BEST1 BID BIN3 BIRC2 BIRC3 BIRC5 BLK BLNK BLOC1S6 BLVRB BMAL1 BMF BMP15 BMP2 BMP3 BMP4 BMP5 BMP6 BMP7 BMP8B BMPR2 BMX BPTF BRAF BRCA1 BRCA2 BRD7 BRD8 BRIP1 BRMS1 BRPF3 BST1 BTAF1 BTC BTF3 BTG2 BTG3 BTK BTLA BTRC BUB3 C1QA C1QB C1QBP C1QC C1R C1S C2 C3AR1 C5AR1 CABLES1 CADM1 CALCA CALCR CALD1 CALR CAMLG CAND1 CAP1 CARD16 CARD6 CARD8 CARD9 CARM1 CASP1 CASP2 CASP3 CASP4 CASP5 CASP6 CASP7 CASP8 CASP9 CASR CAV1 CAV2 CAV3 CAVIN1 CAVIN2 CBFA2T3 CBL CBLB CBLC CBS CBX5 CCDC6 CCKAR CCKBR CCL1 CCL11 CCL13 CCL14 CCL15 CCL16 CCL17 CCL18 CCL19 CCL2 CCL20 CCL21 CCL22 CCL23 CCL24 CCL25 CCL26 CCL27 CCL28 CCL3 CCL4 CCL5 CCL7 CCL8 CCN1 CCN2 CCN6 CCNA1 CCNA2 CCNB1 CCND1 CCND2 CCND3 CCNE1 CCNE2 CCNF CCNG1 CCNH CCNT2 CCR1 CCR10 CCR2 CCR3 CCR4 CCR5 CCR6 CCR7 CCR8 CCR9 CD14 CD19 CD1A CD1B CD1C CD1D CD1E CD2 CD209 CD22 CD226 CD244 CD247 CD27 CD28 CD2AP CD33 CD34 CD36 CD38 CD3D CD3E CD3G CD4 CD40LG CD44 CD47 CD48 CD5 CD55 CD58 CD59 CD6 CD63 CD7 CD70 CD72 CD79A CD79B CD80 CD81 CD82 CD86 CD8A CD8B CD9 CD99 CDC23 CDC42 CDC6 CDC7 CDCP1 CDIPT CDK14 CDK2 CDK3 CDK4 CDK5 CDK6 CDK7 CDK8 CDK9 CDKN3 CEBPA CEBPB CEBPD CEBPZ CENPF CEP57 CEP72 CERS2 CFLAR CFTR CHAF1B CHD1 CHEK1 CHFR CHRD CHUK CIB1 CIITA CISH CKAP2 CKAP4 CKLF CKS1B CLCF1 CLCN3 CLDN1 CLIC5 CLIC6 CLN5 CLOCK CMA1 CMC2 CMKLR2 CNBP CNN3 CNOT6 CNOT9 CNR1 CNR2 CNTF CNTFR CNTN1 CNTN2 COMP COPA CORT COX5A COX5B COX6C CPAP CPLX2 CPNE8 CPSF4 CPT1C CR1 CR2 CREB1 CREM CRHR1 CRHR2 CRK CRKL CRLF2 CRP CRTC3 CSF1 CSF1R CSF2 CSF2RA CSF2RB CSF3 CSF3R CSK CSN2 CSRP1 CSRP2 CTBP1 CTBP2 CTF1 CTLA4 CTR9 CTSG CUL1 CUL2 CUL3 CUL4B CXCL12 CXCL2 CXCL3 CXCL5 CXCL6 CXCL8 CXCL9 CXCR1 CXCR2 CXCR3 CXCR4 CXCR5 CXXC1 CYCS CYLD CYTH3 DAB2 DAG1 DAPK1 DAPK2 DAPK3 DAPP1 DAXX DBNL DCAF7 DCC DCN DCTD DDIT3 DDR1 DDR2 DDX17 DDX18 DDX20 DDX21 DDX39B DDX3X DDX47 DDX5 DDX6 DEAF1 DEFA1 DEFA5 DERL1 DET1 DFFA DFFB DGCR8 DGKA DHFR DHH DHX15 DHX58 DIMT1 DLG1 DLG3 DLK1 DLL1 DLL4 DMD DMPK DMTF1 DMXL2 DNM1L DNM2 DNMT1 DNTT DOCK1 DOCK2 DOCK4 DOCK7 DOCK9 DOK1 DOK2 DOK3 DRD1 DRD2 DRD3 DRD4 DRD5 DSCAM DSG2 DTX1 DUS1L DUS2 DUS3L DUS4L DVL1 DVL2 DVL3 DYRK2 DYSF E2F1 E2F2 E2F3 E2F5 EBI3 ECSIT EDA EDAR EDN1 EDN2 EDN3 EDNRA EDNRB EEF1A1 EFNB1 EFNB2 EGF EGFR EGLN1 EGLN2 EGLN3 EGR1 EGR2 EGR4 EHD1 EHMT1 EHMT2 EID1 EIF2A EIF3A EIF3B EIF3E EIF3I EIF3M ELAVL1 ELF1 ELF3 ELF4 ELK1 ELK3 ELK4 ELL ELMO1 ELMO2 ELOB ELOC ELOF1 ELP1 ELP3 EMD ENAH ENSA EP300 EPAS1 EPHA1 EPHA2 EPHA3 EPHA4 EPHB1 EPHB2 EPHB3 EPHB4 EPN1 EPN2 EPO EPOR EPPK1 EPS8 ERBB2 ERBB3 ERBB4 ERCC2 EREG ERH ERN1 ESR1 ESR2 ESYT1 ETS1 ETS2 ETV5 EVL EXOC2 EZH2 F11R FABP4 FABP5 FABP9 FADD FAF1 FAIM2 FAS FBF1 FBLN2 FBXO3 FBXW11 FBXW5 FBXW7 FCAR FCER2 FCGR1A FCRL3 FDX1 FER FES FEZ1 FFAR1 FFAR2 FFAR3 FGD1 FGF1 FGF10 FGF12 FGF13 FGF17 FGF18 FGF19 FGF2 FGF23 FGF3 FGF4 FGF5 FGF6 FGF7 FGF8 FGF9 FGFR1 FGFR2 FGFR3 FGFR4 FGR FHL2 FHL5 FKBP8 FLI1 FLII FLNA FLNB FLNC FLOT1 FLOT2 FLT3 FLT3LG FMNL2 FMR1 FN1 FNBP4 FOLR1 FOS FOSB FOSL1 FOSL2 FOXA1 FOXA2 FOXG1 FOXM1 FOXO1 FOXO3 FOXO4 FOXP1 FOXP3 FPR1 FRAT1 FRAT2 FRK FRS2 FRS3 FSHB FSHR FXR1 FXR2 FYB1 FYN FZD1 FZD4 FZD5 FZD6 FZD7 FZD8 FZD9 FZR1 G3BP1 GAB1 GAB2 GABPA GAK GALR1 GALR2 GAST GATA1 GATA2 GATA3 GBP2 GBP3 GBP7 GCFC2 GCH1 GDE1 GDF10 GDF11 GDF5 GDF6 GDF7 GDNF GFM1 GFPT1 GFRA1 GGA2 GHR GHRHR GHRL GHSR GIP GIPR GIT1 GIT2 GLA GLI1 GLI2 GLI3 GLP1R GLP2R GLRA2 GMIP GNA11 GNA12 GNA13 GNA14 GNA15 GNAI1 GNAI2 GNAI3 GNAO1 GNAQ GNAS GNL3L GNRHR GP1BA GP1BB GP5 GP9 GPD2 GPNMB GPR17 GPR26 GPR45 GPR63 GPSM2 GRAP GRAP2 GRB10 GRB14 GRB2 GRB7 GRIA1 GRIA2 GRIA3 GRIA4 GRID2 GRIK1 GRIK2 GRIK3 GRIK4 GRIK5 GRIN1 GRIP1 GRK4 GRK5 GRK6 GRM1 GRM2 GRM3 GRM4 GRM5 GRM6 GRM7 GRM8 GRN GSK3A GSK3B GSTM4 GSTP1 GTF2I GYS1 H2AB1 H2AX H2AZ1 HADHB HAND2 HAS1 HAT1 HBB HBEGF HBG2 HCK HCLS1 HCN2 HCRTR1 HCST HDAC1 HDAC2 HDAC4 HDAC5 HDAC7 HDAC9 HDHD2 HEBP2 HERC1 HERC5 HES1 HEY2 HGF HGS HHIP HIF1A HINT1 HIP1 HIPK2 HIPK3 HIRA HK1 HK3 HLA-F HLTF HLX HMGA1 HMGA2 HMGB1 HMGB2 HMGN1 HMGN2 HMOX1 HNF1A HNF4A HNRNPD HNRNPF HNRNPK HNRNPM HNRNPR HPRT1 HRH1 HRH4 HRK HSD17B10 HSDL1 HSDL2 HSF4 HSH2D HSPA5 HSPA8 HSPA9 HSPB1 HSPB2 HSPB6 HTRA1 HTT HUWE1 IBTK ICA1 ICAM1 ICAM2 ICAM3 ID1 ID2 ID3 IDE IDH3A IFIH1 IFIT1 IFIT3 IFNA1 IFNA2 IFNA5 IFNA8 IFNB1 IFNG IFNL1 IFNL2 IFNL3 IFNW1 IFRD1 IGBP1 IGF1R IGF2R IGFBP3 IGFBP5 IGFBP6 IGLL1 IHH IKBKB IKBKE IKBKG IKZF1 IKZF3 IL10 IL11 IL12A IL12B IL13 IL15 IL16 IL17B IL18 IL1A IL1B IL1R1 IL1R2 IL2 IL21 IL21R IL22 IL23A IL23R IL25 IL2RA IL2RB IL2RG IL3 IL32 IL37 IL3RA IL4 IL4R IL5 IL5RA IL6 IL6R IL7 IL7R IL9 IL9R ILF2 ILF3 ILK INHA INHBA INHBB INHBC INPP5D INPPL1 INS INSR IP6K2 IPO4 IPO5 IPO7 IRAK1 IRAK2 IRAK3 IRAK4 IRF1 IRF2 IRF3 IRF4 IRF5 IRF6 IRF7 IRF8 IRF9 IRS1 IRS2 IRS4 ISG15 ISL1 ITCH ITGB3BP ITK ITM2B ITPR1 ITPR2 ITPR3 ITPRID2 ITSN2 JADE1 JAG1 JAG2 JAK1 JAK2 JAK3 JAM2 JAM3 JCHAIN JDP2 JUN JUNB JUND KANK1 KAT2B KAT5 KCNA4 KCNIP3 KHSRP KIAA1217 KIF23 KIF2A KIF3A KIF3B KIF5A KIFAP3 KIT KITLG KLC1 KLF11 KLF4 KLF5 KLHL2 KLK3 KLKB1 KLRB1 KLRC1 KLRC2 KLRC3 KLRC4 KLRD1 KLRK1 KNG1 KPNB1 KRT7 KRT8 KRT85 KSR1 L1CAM LAMA1 LAMA2 LAMA3 LAMA4 LAMA5 LAMB1 LAMB2 LAMB3 LAMC1 LAMC2 LAMC3 LAMP2 LAMTOR5 LASP1 LAT LAT2 LATS1 LATS2 LAX1 LBP LCK LCN2 LCP2 LDHA LDHB LDLR LDLRAP1 LDOC1 LEF1 LEP LEPR LIF LIFR LIMD1 LIME1 LIMK1 LIMK2 LIN7C LITAF LMAN1 LMNA LMNB1 LMNB2 LMO2 LMO4 LNX1 LPA LPAR1 LPAR2 LPAR3 LPAR4 LPP LPXN LRCH4 LRP1 LRRC1 LSM1 LSP1 LSR LTA LTB LTK LUC7L3 LUZP1 LY9 LY96 LYN LYPD6B LZTS1 MAF MAFB MAG MAGI1 MALT1 MAP2 MAPK1 MAPK3 MAPK8IP1 MAPK8IP2 MAPK8IP3 MAPT MARK2 MAS1 MATK MATR3 MAVS MAX MBL2 MBNL1 MC2R MC3R MC4R MC5R MCAM MCF2 MCL1 MCM6 MDFIC MDM2 MECOM MECP2 MED28 MEF2C MEF2D MEFV MEIS1 MEST MET MGAT1 MGMT MICA MICU1 MIF MINK1 MITF MKNK1 MKNK2 MKRN1 MLH1 MLLT1 MLLT3 MMP1 MMP10 MMP11 MMP12 MMP13 MMP14 MMP15 MMP16 MMP17 MMP19 MMP2 MMP20 MMP25 MMP26 MMP3 MMP7 MMP8 MMP9 MOAP1 MOCOS MOS MOV10 MPDZ MPL MPP3 MPRIP MPZL1 MRE11 MRGPRX2 MRPL58 MSH2 MSH3 MSH6 MST1R MT-CYB MTA2 MTDH MTF2 MTMR6 MTOR MTPN MUC1 MUC13 MUC2 MUC6 MUC7 MUTYH MVP MXD4 MYB MYC MYCN MYD88 MYH1 MYH10 MYH11 MYH14 MYH2 MYH6 MYH7 MYH8 MYH9 MYL12A MYL3 MYLIP MYLK MYO10 MYO1E MYO6 MYO9B MYOD1 NAA15 NAIP NBEA NBN NCAM1 NCAM2 NCBP1 NCF1 NCF2 NCF4 NCK1 NCK2 NCOA1 NCOA2 NCOA3 NCOA4 NECTIN1 NECTIN2 NECTIN3 NEDD4 NEDD9 NEK3 NEK6 NEK9 NELL1 NELL2 NEO1 NEU1 NEU2 NF1 NFAM1 NFASC NFAT5 NFE2 NFIC NFKB1 NFKB2 NFKBIA NFKBIB NFKBIE NFYC NGF NHERF1 NID1 NIN NKRF NLGN1 NLGN2 NLGN3 NLK NLRC3 NLRC4 NLRP1 NLRP2 NLRP3 NLRP4 NMI NOD1 NOD2 NOL3 NOP56 NOS1 NOS2 NOS3 NOX1 NOX4 NPAT NPFF NPFFR1 NPFFR2 NPM1 NPR3 NPTX1 NPY NPY1R NPY2R NPY4R NPY5R NQO2 NR1H3 NR1I2 NR3C1 NR3C2 NR4A1 NR4A2 NRCAM NRF1 NRG1 NRG2 NRG3 NRG4 NRIP1 NRP1 NT5C3A NTF3 NTF4 NTRK1 NTRK2 NTSR2 NUCB1 NUDT21 NUFIP2 OASL OAT OCLN OCM OCRL OLR1 OPRD1 OPRK1 OPRM1 OPTN ORAI2 ORC3 ORM1 OSMR OTUD5 P2RX1 P2RX2 P2RX3 P2RX4 P2RX6 P2RX7 P2RY1 P2RY12 P2RY13 P2RY2 P4HA2 PA2G4 PADI4 PAG1 PAIP2 PAK1 PAK2 PAK3 PAK4 PAK5 PAK6 PARD3 PARP1 PARVG PAX5 PAX7 PAX8 PBK PCBP2 PCNA PDCD1 PDCD2 PDCD4 PDCD6 PDE3A PDE3B PDE4B PDE4D PDE5A PDGFA PDGFB PDGFC PDGFD PDIA3 PDK1 PDPK1 PDX1 PEA15 PEBP1 PELI1 PELI2 PELI3 PGAM1 PGF PGLYRP1 PGM1 PHC2 PHF10 PHGDH PHIP PHLPP1 PHPT1 PI4KA PIAS1 PIAS2 PIAS3 PIAS4 PIGR PIK3R2 PILRA PIM1 PIMREG PIN1 PITX2 PKD1 PKD2 PKM PKN1 PKN2 PKP2 PKP3 PKP4 PLAAT4 PLAG1 PLAT PLAUR PLCB1 PLCB2 PLCB3 PLCB4 PLCE1 PLCG1 PLCG2 PLD1 PLD2 PLEC PLK1 PLK2 PLK3 PLOD3 PLP2 PLPP3 PLS1 PLS3 PML PMS1 PNKD PNMA1 PODXL POLR1C POLR1D POLR2A POLR2C POLR3A POLR3C POLR3D POLR3E POLR3F POLR3G PON1 PORCN PPARA PPARD PPARG PPBP PPIA PPIB PPM1A PPM1B PPM1D PPP1CA PPP1R12A PPP1R12B PPP1R13L PPP1R3A PPP2R1A PPP5C PRAF2 PRC1 PRDM1 PREX1 PRG2 PRKAG2 PRKRA PRKX PRL PRLH PRLHR PRLR PROC PRRC2A PRSS3 PRTN3 PSENEN PSG2 PSIP1 PSME3 PSMG2 PTAFR PTBP1 PTBP2 PTCH2 PTEN PTF1A PTGES PTGES2 PTGFRN PTH1R PTH2R PTK2 PTK2B PTK6 PTPA PTPN2 PTPRA PTPRC PTPRE PTPRF PTPRH PTPRJ PTPRK PTPRM PTPRN PTPRO PTPRR PTPRU PTX3 PURA PVR PWP1 PXDN PYDC1 PYGB PYY RAB21 RAB30 RAB34 RAB3IL1 RAB4A RAB5A RAB5B RAB5C RAB6A RAB7A RAC1 RAC2 RAC3 RAD51 RAF1 RAG1 RAG2 RAI14 RALA RALB RALGAPA1 RAN RAP1A RAP1B RAP2A RAPH1 RARA RARB RARG RASA1 RASA2 RASGRP3 RB1 RBBP4 RBBP6 RBBP7 RBL1 RBL2 RBM19 RBM3 RBP1 RBPJ RBX1 RCAN1 RCAN2 RCN2 RCOR1 RECK REL RELB REPS1 REPS2 REST RET REV1 RFC1 RFX4 RFX5 RFXAP RGCC RGS1 RGS10 RGS11 RGS12 RGS13 RGS14 RGS16 RGS18 RGS19 RGS2 RGS20 RGS3 RGS4 RGS5 RGS6 RGS7 RGS9 RHEB RHOA RHOB RHOC RHOD RHOG RHOH RHOQ RHOU RIGI RIN1 RIN3 RIPK1 RIPK2 RIPK3 RIT2 RNPC3 RO60 ROCK1 ROCK2 RORA RORC ROS1 RPA1 RPIA RPP38 RPS4X RRAS RRAS2 RRBP1 RREB1 RSBN1 RTN3 RTN4 RUNX1 RUNX1T1 RUNX2 RXRA RXRB RXRG RYK RYR2 RYR3 S100B S100P S1PR1 S1PR2 S1PR3 S1PR4 S1PR5 SAA4 SACS SATB1 SCAP SCRIB SCTR SCYL1 SDC1 SDC2 SDC3 SDC4 SELL SEM1 SEPTIN6 SERPINB2 SERPINE1 SET SETD2 SF3B1 SF3B2 SFPQ SFXN1 SGCA SGCB SGCD SGCG SGK1 SH2B1 SH2B2 SH2B3 SHB SHC1 SHC2 SHC3 SHF SHH SHOC2 SIAH1 SIAH2 SIGMAR1 SIRPA SIRPG SIRT1 SIT1 SKAP1 SKAP2 SKP1 SKP2 SLA2 SLC12A7 SLC30A7 SLPI SMAD1 SMAD2 SMAD3 SMAD4 SMAD5 SMAD6 SMAD7 SMAD9 SMC1A SMO SMS SMU1 SMYD2 SMYD3 SND1 SNRPD1 SNRPD2 SNRPD3 SNX5 SNX6 SOCS1 SOCS2 SOCS3 SOCS4 SOCS5 SOCS6 SOCS7 SORBS3 SOS1 SOS2 SOX17 SOX2 SOX4 SOX6 SOX9 SP1 SP100 SP3 SPART SPDYA SPECC1L SPHK1 SPHK2 SPI1 SPIB SPNS1 SPRY4 SPTAN1 SPTBN1 SRC SRF SRPRB SRRT SRSF2 SRSF7 SRSF9 SSB SSR1 SSR2 SSR3 SSR4 ST6GAL1 STAM STAM2 STAP1 STAT1 STAT2 STAT3 STAT4 STAT6 STIP1 STK11 STK24 STK3 STK36 STK39 STK4 STMN1 STOM STRN STX11 STX2 STX4 STX7 SUFU SUGT1 SUMO1 SURF4 SVIL SYNC SYNE1 SYNE2 SYNM SYPL1 SYVN1 TAB1 TAB2 TAB3 TACR1 TACR2 TACR3 TADA2A TADA2B TAF12 TAF1C TAF9 TAF9B TAL1 TANK TAOK1 TAOK2 TAOK3 TAP1 TAP2 TARBP2 TBCE TBK1 TBP TCEA1 TCF4 TCF7 TCL1A TEAD1 TEC TEK TERF1 TERT TFDP1 TFEB TFF1 TFF2 TFG TFPI TFRC TGFA TGFB1 TGFB2 TGFB3 TGIF1 THBS2 THBS3 THEM4 THOP1 THRB THY1 TIA1 TIAM1 TIMP1 TIMP2 TIMP3 TIRAP TJP2 TKT TLE1 TLN1 TLR1 TLR10 TLR2 TLR3 TLR4 TLR5 TLR6 TLR7 TLR8 TLR9 TLX1 TLX3 TMCO1 TMED2 TMOD3 TNF TNFAIP6 TNIP1 TNIP2 TNK2 TNNC1 TNNI1 TNNI2 TNNI3 TNNT2 TNPO1 TNPO3 TNS2 TNS3 TOM1 TOMM20 TOMM34 TOX4 TP53 TP73 TPM1 TPM2 TPM3 TPM4 TPO TPPP TPR TPST1 TRADD TRAF1 TRAF2 TRAF3 TRAF4 TRAF5 TRAF6 TRAM1 TRAT1 TREM2 TRH TRIM2 TRIM21 TRIP6 TRPV1 TRPV6 TSC2 TSHB TSHR TSLP TXK TXLNA TXNIP TXNRD1 TYK2 TYRP1 U2AF1 UBA7 UBE2I UBE2K UBE2N UBE4A UBL4A UBXN1 UCN2 UCN3 UGDH UHMK1 UHRF2 ULBP2 ULK1 UNG UQCRC1 UQCRC2 UQCRH UQCRQ USF2 USP9X USP9Y UXT VAMP2 VAMP3 VASP VAV1 VAV2 VAV3 VCAM1 VCAN VDR VEGFA VEGFB VEGFC VEGFD VHL VIP VIPR1 VIPR2 VTI1B WAS WASF1 WASF2 WASF3 WASL WBP2 WDR1 WEE1 WFS1 WIPF1 WNK1 WNT1 WNT16 WNT2 WNT2B WNT3 WNT3A WNT4 WNT5A WNT5B WNT6 WNT7A WNT7B WT1 XAF1 XCL1 XCL2 XCR1 XIAP XPO1 XPO5 XPO6 YAP1 ZAP70 ZBP1 ZEB1 ZEB2 ZHX1 ZIC1 ZIC3 ZPR1
Column: DataSheet2.XLSX-Table_S16-Unnamed_2
Caption: metabolic process (Functional Annotation Clustering Classification stringency: high, see Supplementary Data Sheet 2, Table **S18**)  Click here for additional data file

Genes (98): ABL1 ACTB ACTG1 AKT1 ANXA2 ARRB1 ARRB2 BCL2 BCL6 BRCA1 BTK C1QBP CALR CASP3 CASP8 CAV1 CBL CCR10 CCR5 CD4 CD44 CD82 CDC42 CDK2 CFTR CHUK CRK DLG1 EEF1A1 EGFR EP300 ERBB2 ESR1 FGFR1 FHL2 FLNA FN1 FYN GNAI1 GNAI2 GNAI3 GNAQ GRB2 GSK3B HDAC1 HDAC2 HSPA5 IKBKB IKBKE IKBKG IRS1 JAK1 JAK2 JUN KAT5 KIT KLRK1 LCK LRP1 LYN MC4R MYC NCK1 NFKBIA NPM1 NR3C1 NT5C3A PAK1 PCNA PDIA3 PLCG1 PPP1CA PPP2R1A PTK2 RAC1 RAF1 RB1 RHOA SHC1 SMAD1 SMAD2 SMAD3 SMAD4 SMAD9 SP1 SRC STAT1 STAT3 SUMO1 TLN1 TP53 TRAF2 TRAF6 UBE2I VAV1 VHL WNT3A ZAP70
Column: DataSheet2.XLSX-Table_S17-MTX_knock_down
Caption: metabolic process (Functional Annotation Clustering Classification stringency: high, see Supplementary Data Sheet 2, Table **S18**)  Click here for additional data file

Genes (20): ACTG1 BCL6 BTK CCR10 CD44 CHUK EP300 ESR1 IKBKB IKBKG JAK2 JUN MYC PDIA3 PPP1CA RAF1 RB1 SHC1 SMAD3 SUMO1
Column: DataSheet2.XLSX-Table_S17-Unnamed_2
Caption: metabolic process (Functional Annotation Clustering Classification stringency: high, see Supplementary Data Sheet 2, Table **S18**)  Click here for additional data file

Genes (2036): ABCD2 ABCD3 ABCE1 ABCF1 ABCG2 ABI1 ABL1 ABL2 ACAA1 ACACA ACACB ACE ACE2 ACHE ACKR3 ACLY ACTA1 ACTB ACTC1 ACTG1 ACTN1 ACTN2 ACTN3 ACTN4 ACVR1 ADA ADAM9 ADAR ADCY1 ADCY2 ADCY3 ADCY5 ADCY6 ADCY7 ADCY8 ADGRB1 ADGRB2 ADGRL1 ADRB1 ADRB2 ADRB3 AFP AGRN AGRP AGTR1 AGTR2 AHCY AHR AHRR AHSA1 AICDA AIFM1 AIRE AKAP5 AKAP8 AKAP9 AKT1 AKT2 AKT3 ALCAM ALDOA ALG2 ALK AMD1 AMH AMHR2 AMPD1 AMPD3 AMPH ANK1 ANXA1 ANXA11 ANXA2 ANXA3 AP1M2 AP2A1 AP2B1 AP2S1 AP3B1 AP3D1 APBB1 APC APC2 APEX1 APEX2 APH1A APLP2 APOA1 APOB APOBEC3H APOE APOL1 AQP3 ARAF ARCN1 ARF1 ARF3 ARF4 ARF6 ARHGAP32 ARHGAP35 ARID2 ARL2 ARL5B ARNT ARNT2 ARPC2 ARPC3 ARPC4 ARPC5 ARRB1 ARRB2 ASAP1 ASAP2 ASF1A ASGR1 ASGR2 ASH2L ASXL2 ATF1 ATF2 ATF3 ATF4 ATF6 ATG12 ATG3 ATG5 ATG7 ATM ATN1 ATP5PO ATR ATRX ATXN2 AURKA AURKB AVPR2 AXL BACE1 BACE2 BACH1 BACH2 BAD BANF1 BANK1 BAP1 BATF BATF3 BAX BAZ1A BBC3 BCAM BCAR1 BCAR3 BCCIP BCL10 BCL2 BCL2L1 BCL2L11 BCL3 BCL6 BCR BDNF BECN1 BEST1 BID BIN3 BIRC2 BIRC3 BIRC5 BLK BLNK BLOC1S6 BLVRB BMAL1 BMF BMP15 BMP2 BMP3 BMP4 BMP5 BMP6 BMP7 BMP8B BMPR2 BMX BPTF BRAF BRCA1 BRCA2 BRD7 BRD8 BRIP1 BRMS1 BRPF3 BST1 BTAF1 BTC BTF3 BTG2 BTG3 BTK BTLA BTRC BUB3 C1QA C1QB C1QBP C1QC C1R C1S C2 C3AR1 C5AR1 CABLES1 CADM1 CALCA CALCR CALD1 CALR CAMLG CAND1 CAP1 CARD16 CARD6 CARD8 CARD9 CARM1 CASP1 CASP2 CASP3 CASP4 CASP5 CASP6 CASP7 CASP8 CASP9 CASR CAV1 CAV2 CAV3 CAVIN1 CAVIN2 CBFA2T3 CBL CBLB CBLC CBS CBX5 CCDC6 CCKAR CCKBR CCL1 CCL11 CCL13 CCL14 CCL15 CCL16 CCL17 CCL18 CCL19 CCL2 CCL20 CCL21 CCL22 CCL23 CCL24 CCL25 CCL26 CCL27 CCL28 CCL4 CCL5 CCL7 CCL8 CCN1 CCN2 CCN6 CCNA1 CCNA2 CCNB1 CCND1 CCND2 CCND3 CCNE1 CCNE2 CCNF CCNG1 CCNH CCNT2 CCR1 CCR10 CCR2 CCR3 CCR4 CCR5 CCR6 CCR7 CCR8 CCR9 CD14 CD19 CD1A CD1B CD1C CD1D CD1E CD2 CD209 CD22 CD226 CD244 CD247 CD27 CD28 CD2AP CD33 CD34 CD36 CD38 CD3D CD3E CD3G CD4 CD40LG CD44 CD47 CD48 CD5 CD55 CD58 CD59 CD6 CD63 CD7 CD70 CD72 CD79A CD79B CD80 CD81 CD82 CD86 CD8A CD8B CD9 CD99 CDC23 CDC42 CDC6 CDC7 CDCP1 CDIPT CDK14 CDK2 CDK3 CDK4 CDK5 CDK6 CDK7 CDK8 CDK9 CDKN3 CEBPA CEBPB CEBPD CEBPZ CENPF CEP57 CEP72 CERS2 CFLAR CFTR CHAF1B CHD1 CHEK1 CHFR CHRD CHUK CIB1 CIITA CISH CKAP2 CKAP4 CKLF CKS1B CLCF1 CLCN3 CLDN1 CLIC5 CLIC6 CLN5 CLOCK CMA1 CMC2 CMKLR2 CNBP CNN3 CNOT6 CNOT9 CNR1 CNR2 CNTF CNTFR CNTN1 CNTN2 COMP COPA CORT COX5A COX5B COX6C CPAP CPLX2 CPNE8 CPSF4 CPT1C CR1 CR2 CREB1 CREM CRHR1 CRHR2 CRK CRKL CRLF2 CRP CRTC3 CSF1 CSF1R CSF2 CSF2RA CSF2RB CSF3 CSF3R CSK CSN2 CSRP1 CSRP2 CTBP1 CTBP2 CTF1 CTLA4 CTR9 CTSG CUL1 CUL2 CUL3 CUL4B CXCL12 CXCL2 CXCL3 CXCL5 CXCL6 CXCL9 CXCR1 CXCR2 CXCR3 CXCR4 CXCR5 CXXC1 CYCS CYLD CYTH3 DAB2 DAG1 DAPK1 DAPK2 DAPK3 DAPP1 DAXX DBNL DCAF7 DCC DCN DCTD DDIT3 DDR1 DDR2 DDX17 DDX18 DDX20 DDX21 DDX39B DDX3X DDX47 DDX5 DDX6 DEAF1 DEFA1 DEFA5 DERL1 DET1 DFFA DFFB DGCR8 DGKA DHFR DHH DHX15 DHX58 DIMT1 DLG1 DLG3 DLK1 DLL1 DLL4 DMD DMPK DMTF1 DMXL2 DNM1L DNM2 DNMT1 DNTT DOCK1 DOCK2 DOCK4 DOCK7 DOCK9 DOK1 DOK2 DOK3 DRD1 DRD2 DRD3 DRD4 DRD5 DSCAM DSG2 DTX1 DUS1L DUS2 DUS3L DUS4L DVL1 DVL2 DVL3 DYRK2 DYSF E2F1 E2F2 E2F3 E2F5 EBI3 ECSIT EDA EDAR EDN1 EDN2 EDN3 EDNRA EDNRB EEF1A1 EFNB1 EFNB2 EGF EGFR EGLN1 EGLN2 EGLN3 EGR1 EGR2 EGR4 EHD1 EHMT1 EHMT2 EID1 EIF2A EIF3A EIF3B EIF3E EIF3I EIF3M ELAVL1 ELF1 ELF3 ELF4 ELK1 ELK3 ELK4 ELL ELMO1 ELMO2 ELOB ELOC ELOF1 ELP1 ELP3 EMD ENAH ENSA EP300 EPAS1 EPHA1 EPHA2 EPHA3 EPHA4 EPHB1 EPHB2 EPHB3 EPHB4 EPN1 EPN2 EPO EPOR EPPK1 EPS8 ERBB2 ERBB3 ERBB4 ERCC2 EREG ERH ERN1 ESR1 ESR2 ESYT1 ETS1 ETS2 ETV5 EVL EXOC2 EZH2 F11R FABP4 FABP5 FABP9 FADD FAF1 FAIM2 FAS FBF1 FBLN2 FBXO3 FBXW11 FBXW5 FBXW7 FCAR FCER2 FCGR1A FCRL3 FDX1 FER FES FEZ1 FFAR1 FFAR2 FFAR3 FGD1 FGF1 FGF10 FGF12 FGF13 FGF17 FGF18 FGF19 FGF2 FGF23 FGF3 FGF4 FGF5 FGF6 FGF7 FGF8 FGF9 FGFR1 FGFR2 FGFR3 FGFR4 FGR FHL2 FHL5 FKBP8 FLI1 FLII FLNA FLNB FLNC FLOT1 FLOT2 FLT3 FLT3LG FMNL2 FMR1 FN1 FNBP4 FOLR1 FOS FOSB FOSL1 FOSL2 FOXA1 FOXA2 FOXG1 FOXM1 FOXO1 FOXO3 FOXO4 FOXP1 FOXP3 FPR1 FRAT1 FRAT2 FRK FRS2 FRS3 FSHB FSHR FXR1 FXR2 FYB1 FYN FZD1 FZD4 FZD5 FZD6 FZD7 FZD8 FZD9 FZR1 G3BP1 GAB1 GAB2 GABPA GAK GALR1 GALR2 GAST GATA1 GATA2 GATA3 GBP2 GBP3 GBP7 GCFC2 GCH1 GDE1 GDF10 GDF11 GDF5 GDF6 GDF7 GDNF GFM1 GFPT1 GFRA1 GGA2 GHR GHRHR GHRL GHSR GIP GIPR GIT1 GIT2 GLA GLI1 GLI2 GLI3 GLP1R GLP2R GLRA2 GMIP GNA11 GNA12 GNA13 GNA14 GNA15 GNAI1 GNAI2 GNAI3 GNAO1 GNAQ GNAS GNL3L GNRHR GP1BA GP1BB GP5 GP9 GPD2 GPNMB GPR17 GPR26 GPR45 GPR63 GPSM2 GRAP GRAP2 GRB10 GRB14 GRB2 GRB7 GRIA1 GRIA2 GRIA3 GRIA4 GRID2 GRIK1 GRIK2 GRIK3 GRIK4 GRIK5 GRIN1 GRIP1 GRK4 GRK5 GRK6 GRM1 GRM2 GRM3 GRM4 GRM5 GRM6 GRM7 GRM8 GRN GSK3A GSK3B GSTM4 GSTP1 GTF2I GYS1 H2AB1 H2AX H2AZ1 HADHB HAND2 HAS1 HAT1 HBB HBEGF HBG2 HCK HCLS1 HCN2 HCRTR1 HCST HDAC1 HDAC2 HDAC4 HDAC5 HDAC7 HDAC9 HDHD2 HEBP2 HERC1 HERC5 HES1 HEY2 HGF HGS HHIP HIF1A HINT1 HIP1 HIPK2 HIPK3 HIRA HK1 HK3 HLA-F HLTF HLX HMGA1 HMGA2 HMGB1 HMGB2 HMGN1 HMGN2 HMOX1 HNF1A HNF4A HNRNPD HNRNPF HNRNPK HNRNPM HNRNPR HPRT1 HRH1 HRH4 HRK HSD17B10 HSDL1 HSDL2 HSF4 HSH2D HSPA5 HSPA8 HSPA9 HSPB1 HSPB2 HSPB6 HTRA1 HTT HUWE1 IBTK ICA1 ICAM2 ICAM3 ID1 ID2 ID3 IDE IDH3A IFIH1 IFIT1 IFIT3 IFNA1 IFNA2 IFNA5 IFNA8 IFNB1 IFNL1 IFNL2 IFNL3 IFNW1 IFRD1 IGBP1 IGF1R IGF2R IGFBP3 IGFBP5 IGFBP6 IGLL1 IHH IKBKB IKBKE IKBKG IKZF1 IKZF3 IL10 IL11 IL13 IL15 IL16 IL17B IL18 IL1R1 IL1R2 IL21 IL21R IL22 IL23A IL23R IL25 IL2RA IL2RB IL2RG IL3 IL32 IL37 IL3RA IL4 IL4R IL5 IL5RA IL6R IL7 IL7R IL9 IL9R ILF2 ILF3 ILK INHA INHBA INHBB INHBC INPP5D INPPL1 INS INSR IP6K2 IPO4 IPO5 IPO7 IRAK1 IRAK2 IRAK3 IRAK4 IRF1 IRF2 IRF3 IRF4 IRF5 IRF6 IRF7 IRF8 IRF9 IRS1 IRS2 IRS4 ISG15 ISL1 ITCH ITGB3BP ITK ITM2B ITPR1 ITPR2 ITPR3 ITPRID2 ITSN2 JADE1 JAG1 JAG2 JAK1 JAK2 JAK3 JAM2 JAM3 JCHAIN JDP2 JUN JUNB JUND KANK1 KAT2B KAT5 KCNA4 KCNIP3 KHSRP KIAA1217 KIF23 KIF2A KIF3A KIF3B KIF5A KIFAP3 KIT KITLG KLC1 KLF11 KLF4 KLF5 KLHL2 KLK3 KLKB1 KLRB1 KLRC1 KLRC2 KLRC3 KLRC4 KLRD1 KLRK1 KNG1 KPNB1 KRT7 KRT8 KRT85 KSR1 L1CAM LAMA1 LAMA2 LAMA3 LAMA4 LAMA5 LAMB1 LAMB2 LAMB3 LAMC1 LAMC2 LAMC3 LAMP2 LAMTOR5 LASP1 LAT LAT2 LATS1 LATS2 LAX1 LBP LCK LCN2 LCP2 LDHA LDHB LDLR LDLRAP1 LDOC1 LEF1 LEP LEPR LIF LIFR LIMD1 LIME1 LIMK1 LIMK2 LIN7C LITAF LMAN1 LMNA LMNB1 LMNB2 LMO2 LMO4 LNX1 LPA LPAR1 LPAR2 LPAR3 LPAR4 LPP LPXN LRCH4 LRP1 LRRC1 LSM1 LSP1 LSR LTA LTB LTK LUC7L3 LUZP1 LY9 LY96 LYN LYPD6B LZTS1 MAF MAFB MAG MAGI1 MALT1 MAP2 MAPK1 MAPK3 MAPK8IP1 MAPK8IP2 MAPK8IP3 MAPT MARK2 MAS1 MATK MATR3 MAVS MAX MBL2 MBNL1 MC2R MC3R MC4R MC5R MCAM MCF2 MCL1 MCM6 MDFIC MDM2 MECOM MECP2 MED28 MEF2C MEF2D MEFV MEIS1 MEST MET MGAT1 MGMT MICA MICU1 MIF MINK1 MITF MKNK1 MKNK2 MKRN1 MLH1 MLLT1 MLLT3 MMP10 MMP11 MMP12 MMP13 MMP14 MMP15 MMP16 MMP17 MMP19 MMP2 MMP20 MMP25 MMP26 MMP3 MMP7 MMP8 MMP9 MOAP1 MOCOS MOS MOV10 MPDZ MPL MPP3 MPRIP MPZL1 MRE11 MRGPRX2 MRPL58 MSH2 MSH3 MSH6 MST1R MT-CYB MTA2 MTDH MTF2 MTMR6 MTOR MTPN MUC1 MUC13 MUC2 MUC6 MUC7 MUTYH MVP MXD4 MYB MYC MYCN MYD88 MYH1 MYH10 MYH11 MYH14 MYH2 MYH6 MYH7 MYH8 MYH9 MYL12A MYL3 MYLIP MYLK MYO10 MYO1E MYO6 MYO9B MYOD1 NAA15 NAIP NBEA NBN NCAM1 NCAM2 NCBP1 NCF1 NCF2 NCF4 NCK1 NCK2 NCOA1 NCOA2 NCOA3 NCOA4 NECTIN1 NECTIN2 NECTIN3 NEDD4 NEDD9 NEK3 NEK6 NEK9 NELL1 NELL2 NEO1 NEU1 NEU2 NF1 NFAM1 NFASC NFAT5 NFE2 NFIC NFKBIA NFKBIB NFKBIE NFYC NGF NHERF1 NID1 NIN NKRF NLGN1 NLGN2 NLGN3 NLK NLRC3 NLRC4 NLRP1 NLRP2 NLRP3 NLRP4 NMI NOD1 NOD2 NOL3 NOP56 NOS1 NOS2 NOS3 NOX1 NOX4 NPAT NPFF NPFFR1 NPFFR2 NPM1 NPR3 NPTX1 NPY NPY1R NPY2R NPY4R NPY5R NQO2 NR1H3 NR1I2 NR3C1 NR3C2 NR4A1 NR4A2 NRCAM NRF1 NRG1 NRG2 NRG3 NRG4 NRIP1 NRP1 NT5C3A NTF3 NTF4 NTRK1 NTRK2 NTSR2 NUCB1 NUDT21 NUFIP2 OASL OAT OCLN OCM OCRL OLR1 OPRD1 OPRK1 OPRM1 OPTN ORAI2 ORC3 ORM1 OSMR OTUD5 P2RX1 P2RX2 P2RX3 P2RX4 P2RX6 P2RX7 P2RY1 P2RY12 P2RY13 P2RY2 P4HA2 PA2G4 PADI4 PAG1 PAIP2 PAK1 PAK2 PAK3 PAK4 PAK5 PAK6 PARD3 PARP1 PARVG PAX5 PAX7 PAX8 PBK PCBP2 PCNA PDCD1 PDCD2 PDCD4 PDCD6 PDE3A PDE3B PDE4B PDE4D PDE5A PDGFA PDGFB PDGFC PDGFD PDIA3 PDK1 PDPK1 PDX1 PEA15 PEBP1 PELI1 PELI2 PELI3 PGAM1 PGF PGLYRP1 PGM1 PHC2 PHF10 PHGDH PHIP PHLPP1 PHPT1 PI4KA PIAS1 PIAS2 PIAS3 PIAS4 PIGR PIK3R2 PILRA PIM1 PIMREG PIN1 PITX2 PKD1 PKD2 PKM PKN1 PKN2 PKP2 PKP3 PKP4 PLAAT4 PLAG1 PLAT PLAUR PLCB1 PLCB2 PLCB3 PLCB4 PLCE1 PLCG1 PLCG2 PLD1 PLD2 PLEC PLK1 PLK2 PLK3 PLOD3 PLP2 PLPP3 PLS1 PLS3 PML PMS1 PNKD PNMA1 PODXL POLR1C POLR1D POLR2A POLR2C POLR3A POLR3C POLR3D POLR3E POLR3F POLR3G PON1 PORCN PPARA PPARD PPARG PPBP PPIA PPIB PPM1A PPM1B PPM1D PPP1CA PPP1R12A PPP1R12B PPP1R13L PPP1R3A PPP2R1A PPP5C PRAF2 PRC1 PRDM1 PREX1 PRG2 PRKAG2 PRKRA PRKX PRL PRLH PRLHR PRLR PROC PRRC2A PRSS3 PRTN3 PSENEN PSG2 PSIP1 PSME3 PSMG2 PTAFR PTBP1 PTBP2 PTCH2 PTEN PTF1A PTGES PTGES2 PTGFRN PTH1R PTH2R PTK2 PTK2B PTK6 PTPA PTPN2 PTPRA PTPRC PTPRE PTPRF PTPRH PTPRJ PTPRK PTPRM PTPRN PTPRO PTPRR PTPRU PTX3 PURA PVR PWP1 PXDN PYDC1 PYGB PYY RAB21 RAB30 RAB34 RAB3IL1 RAB4A RAB5A RAB5B RAB5C RAB6A RAB7A RAC1 RAC2 RAC3 RAD51 RAF1 RAG1 RAG2 RAI14 RALA RALB RALGAPA1 RAN RAP1A RAP1B RAP2A RAPH1 RARA RARB RARG RASA1 RASA2 RASGRP3 RB1 RBBP4 RBBP6 RBBP7 RBL1 RBL2 RBM19 RBM3 RBP1 RBPJ RBX1 RCAN1 RCAN2 RCN2 RCOR1 RECK REPS1 REPS2 REST RET REV1 RFC1 RFX4 RFX5 RFXAP RGCC RGS1 RGS10 RGS11 RGS12 RGS13 RGS14 RGS16 RGS18 RGS19 RGS2 RGS20 RGS3 RGS4 RGS5 RGS6 RGS7 RGS9 RHEB RHOA RHOB RHOC RHOD RHOG RHOH RHOQ RHOU RIGI RIN1 RIN3 RIPK1 RIPK2 RIPK3 RIT2 RNPC3 RO60 ROCK1 ROCK2 RORA RORC ROS1 RPA1 RPIA RPP38 RPS4X RRAS RRAS2 RRBP1 RREB1 RSBN1 RTN3 RTN4 RUNX1 RUNX1T1 RUNX2 RXRA RXRB RXRG RYK RYR2 RYR3 S100B S100P S1PR1 S1PR2 S1PR3 S1PR4 S1PR5 SAA4 SACS SATB1 SCAP SCRIB SCTR SCYL1 SDC1 SDC2 SDC3 SDC4 SELL SEM1 SERPINB2 SERPINE1 SET SETD2 SF3B1 SF3B2 SFPQ SFXN1 SGCA SGCB SGCD SGCG SGK1 SH2B1 SH2B2 SH2B3 SHB SHC1 SHC2 SHC3 SHF SHH SHOC2 SIAH1 SIAH2 SIGMAR1 SIRPA SIRPG SIRT1 SIT1 SKAP1 SKAP2 SKP1 SKP2 SLA2 SLC12A7 SLC30A7 SLPI SMAD1 SMAD2 SMAD3 SMAD4 SMAD5 SMAD6 SMAD7 SMAD9 SMC1A SMO SMS SMU1 SMYD2 SMYD3 SND1 SNRPD1 SNRPD2 SNRPD3 SNX5 SNX6 SOCS1 SOCS2 SOCS3 SOCS4 SOCS5 SOCS6 SOCS7 SORBS3 SOS1 SOS2 SOX17 SOX2 SOX4 SOX6 SOX9 SP1 SP100 SP3 SPART SPDYA SPECC1L SPHK1 SPHK2 SPI1 SPIB SPNS1 SPRY4 SPTAN1 SPTBN1 SRC SRF SRPRB SRRT SRSF2 SRSF7 SRSF9 SSB SSR1 SSR2 SSR3 SSR4 ST6GAL1 STAM STAM2 STAP1 STAT1 STAT2 STAT3 STAT4 STAT6 STIP1 STK11 STK24 STK3 STK36 STK39 STK4 STMN1 STOM STRN STX11 STX2 STX4 STX7 SUFU SUGT1 SUMO1 SURF4 SVIL SYNC SYNE1 SYNE2 SYNM SYPL1 SYVN1 TAB1 TAB2 TAB3 TACR1 TACR2 TACR3 TADA2A TADA2B TAF12 TAF1C TAF9 TAF9B TAL1 TANK TAOK1 TAOK2 TAOK3 TAP1 TAP2 TARBP2 TBCE TBK1 TBP TCEA1 TCF4 TCF7 TCL1A TEAD1 TEC TEK TERF1 TERT TFDP1 TFEB TFF1 TFF2 TFG TFPI TFRC TGFA TGFB1 TGFB2 TGFB3 TGIF1 THBS2 THBS3 THEM4 THOP1 THRB THY1 TIA1 TIAM1 TIMP1 TIMP2 TIMP3 TIRAP TJP2 TKT TLE1 TLN1 TLR1 TLR10 TLR2 TLR3 TLR4 TLR5 TLR6 TLR7 TLR8 TLR9 TLX1 TLX3 TMCO1 TMED2 TMOD3 TNFAIP6 TNIP1 TNIP2 TNK2 TNNC1 TNNI1 TNNI2 TNNI3 TNNT2 TNPO1 TNPO3 TNS2 TNS3 TOM1 TOMM20 TOMM34 TOX4 TP53 TP73 TPM1 TPM2 TPM3 TPM4 TPO TPPP TPR TPST1 TRADD TRAF1 TRAF2 TRAF3 TRAF4 TRAF5 TRAF6 TRAM1 TRAT1 TREM2 TRH TRIM2 TRIM21 TRIP6 TRPV1 TRPV6 TSC2 TSHB TSHR TSLP TXK TXLNA TXNIP TXNRD1 TYK2 TYRP1 U2AF1 UBA7 UBE2I UBE2K UBE2N UBE4A UBL4A UBXN1 UCN2 UCN3 UGDH UHMK1 UHRF2 ULBP2 ULK1 UNG UQCRC1 UQCRC2 UQCRH UQCRQ USF2 USP9X USP9Y UXT VAMP2 VAMP3 VASP VAV1 VAV2 VAV3 VCAM1 VCAN VDR VEGFA VEGFB VEGFC VEGFD VHL VIP VIPR1 VIPR2 VTI1B WAS WASF1 WASF2 WASF3 WASL WBP2 WDR1 WEE1 WFS1 WIPF1 WNK1 WNT1 WNT16 WNT2 WNT2B WNT3 WNT3A WNT4 WNT5A WNT5B WNT6 WNT7A WNT7B WT1 XAF1 XCL1 XCL2 XCR1 XIAP XPO1 XPO5 XPO6 YAP1 ZAP70 ZBP1 ZEB1 ZEB2 ZHX1 ZIC1 ZIC3 ZPR1
Column: DataSheet2.XLSX-Table_S17-Unnamed_3
Caption: metabolic process (Functional Annotation Clustering Classification stringency: high, see Supplementary Data Sheet 2, Table **S18**)  Click here for additional data file

Genes (236): ABL1 ACTB ACTC1 ADCY7 AKT2 ARHGAP35 ARHGDIB ARHGEF1 ARHGEF2 ARRB1 B2M BAD BCL2 BLNK CALM1 CASP8 CASP8AP2 CASP9 CAV1 CCNA2 CCNB1 CCND2 CCNH CD14 CD19 CD28 CD3E CD3G CD72 CDC25B CDC25C CDK7 CDKN1A CDKN1B CGN COMP COX5A CREB1 CRKL CSK CTNND1 CXCL1 CXCL12 CXCL3 CXCL5 CXCL8 CXCR4 DAXX DDIT3 DOCK2 DUSP4 DYNLRB1 ECSIT EGF EGFR ELK1 EPHA4 EPHB3 ETS1 FADD FGF1 FGFR1 FN1 FOS FOXO1 FOXO3 FYN GAB1 GAB2 GNAI3 GNB1 GRB2 GRK3 HCST HK3 HLA-A ICAM1 ICAM2 ICAM3 IGF1 IGF1R IGFBP3 IKBKE IL1A IL1R1 ILK IQGAP2 IRAK3 IRAK4 IRF3 IRF5 IRF7 ITGAL ITGAV JAK3 JUN JUNB JUND KLRK1 LBP LCK LCP2 LY96 MAP2K1 MAP2K2 MAP2K3 MAP2K4 MAP2K6 MAP3K1 MAP3K14 MAP3K2 MAP3K3 MAP3K4 MAP3K5 MAP3K8 MAP4K4 MAPK1 MAPK14 MAPK7 MAPK8 MAPKAPK2 MAX MDM2 MEF2C MET MSN MYD88 MYL12B NECTIN1 NFAT5 NFKB1 NFKBIA NLK NOD2 NRAS NRF1 PARD3 PARD6A PARVG PDE3A PDE4B PDGFA PDGFRA PDIA3 PELI1 PELI2 PHKA2 PIK3R5 PIP4K2B PKD2L1 PLA2G2A PLCB2 PLXNB1 PPBP PPP1CA PPP1R12B PPP3CB PRKACG PRKCD PRKCH PTGS2 PTK2B PTPN11 PTPN6 PTPRC PXN PYGB RAC1 RAC2 RAF1 RAP1B RAPGEF1 RASGRP3 RB1 RDX RHOA RHOQ RIPK1 RIPK2 RPS6KA1 RPS6KA5 RPS6KB1 RUNX1 S100A10 SH2D1A SHC2 SLC25A5 SLC3A2 SLC9A1 SMAD5 SMAD7 SMURF1 SOD2 SOS1 SRF STAT1 STAT5A STMN1 TAP1 TAP2 TBK1 TFPI TGFB1 TGFBR1 TICAM1 TICAM2 TIRAP TLR2 TLR4 TLR5 TNF TNFRSF1A TNFRSF1B TNNC1 TNNI1 TNNI2 TNNI3 TNNT2 TP53 TP73 TPM1 TPPP TRAF2 TRAF3 TRAF6 TRAM1 TSC2 TXK TYROBP UQCRC1 VAV1 VAV2 VEGFC YAP1 YWHAQ ZAP70
Column: DataSheet2.XLSX-Table_S19-Comparison_between_EI_and_TR_maps
Caption: metabolic process (Functional Annotation Clustering Classification stringency: high, see Supplementary Data Sheet 2, Table **S18**)  Click here for additional data file

Paper: PMC4220167
